Paper: PMC7857729 (part 3 of 3)
Gene lists read by software from the paper's tables and supplementary files (Rummagene). Names were converted to human gene symbols, whatever the organism studied; row order is not kept.

Column: elife-64940-supp3.xlsx-Sheet14-gene
Genes (62): A1BG, AFM, AHSG, ALB, AMBP, APOA2, APOB, APOH, AZGP1, C2, C4B, C4BPA, C5, C6, C8A, C8B, C8G, CAPS, CD109, CD14, CFB, CFH, CFI, CHID1, CHST6, COL1A2, COL3A1, COMP, CP, CST3, DCN, EMILIN1, F12, F2, FGB, GANAB, GC, HABP2, HP, HPR, HPX, IGFBP7, IGL, IGLL5, ITGBL1, JCHAIN, KNG1, LBP, LRG1, LTBP2, LUM, MMP3, OMD, ORM1, ORM2, PYGB, SERPINA1, SERPINC1, SERPIND1, SFRP4, TF, VCAN

Column: elife-64940-supp3.xlsx-Sheet15-gene
Genes (9): CKMT2, COL4A1, CRYL1, DNAJB11, IL11, MYDGF, NARS1, RPS14, TRIM72

Column: elife-64940-supp3.xlsx-Sheet17-gene
Genes (76): ACAA2, ACO2, ADH1B, AIFM1, AK3, ATP5F1D, ATP5PO, CASQ1, CAVIN2, CCT2, CD163, CHAD, CHRDL2, CLEC3A, COL14A1, CORO1B, CTSG, CUTA, DDAH2, EEF1A2, EIF4G1, EMILIN3, ENO3, EPHX1, ETFA, FGFBP2, FH, GOT1, GOT2, GPX1, GSTM3, HADH, HADHB, ITIH3, KLHL41, LAMP2, LDB3, LNPEP, MYBPC2, MYH11, MYH3, MYH4, MYL2, MYOZ1, NDUFS1, NDUFS4, NEFH, OGDH, OLFML1, PDHB, PDLIM3, PDLIM5, PEA15, PFKM, PTGES3, S100A6, SH3BGRL, SLC25A4, SLIT3, SRL, SSBP1, TCEAL3, THUMPD1, TINAGL1, TNNC1, TNNC2, TNNI1, TNNI2, TNNT1, TOR1B, TPM1, TUBA4A, UBE2J1, UBXN10, UQCRC2, UQCRFS1

Column: elife-64940-supp3.xlsx-Sheet18-gene
Genes (56): A1BG, ABI3BP, AFM, AHSG, ALB, APOA2, APOB, APOH, AZGP1, C2, C3, C4B, C6, C8B, C8G, CAPS, CD14, CFB, CFH, CFI, CHST6, COL1A2, COL2A1, CP, CST3, DPT, EFEMP2, F12, F2, GBA1, GC, HABP2, HHIPL1, HP, HPR, HPX, HRG, IGFBP7, IGL, ITGBL1, JCHAIN, KNG1, LBP, LTBP2, MMP3, ORM1, ORM2, PYGB, RCN3, SERPINA1, SERPINA6, SERPINC1, SERPIND1, SFRP4, TF, VCAN

Column: elife-64940-supp3.xlsx-Sheet19-gene
Genes (80): AAMDC, ADSS1, AKAP12, ALDH1L2, AMBP, AOC2, APCS, APOA1, APOA4, APOE, APOM, ARF6, ATP5PD, BASP1, C4BPA, C5, C7, C8A, C9, CAPN3, CASQ1, CD5L, CES1, COL4A1, COX4I1, DDX42, DECR1, DLST, DMD, DNASE1L3, ENO3, EPYC, ESYT1, FGA, FGB, FGG, GATD3, GTF3C4, HADH, HS3ST3B1, IGFALS, ITIH1, ITIH2, ITIH3, ITIH4, KLKB1, KRT14, LDB3, LRG1, MYH1, MYH2, MYH3, MYH4, MYL1, MYL3, NUCKS1, PDGFD, PDLIM3, PFKM, PGLYRP2, PLG, PLTP, PMM2, POFUT2, PON1, POSTN, PREP, PSMA2, PSMB6, SBSPON, SERPINA7, SERPINF1, SERPINF2, SLPI, TCEAL3, TNNI1, TOR1B, TTR, UQCRC1, VTN

Column: elife-64940-supp3.xlsx-Sheet20-gene
Genes (5): ADAMTSL2, CPN1, FCN2, ISM2, MASP2

Column: elife-64940-supp3.xlsx-Sheet21-gene
Genes (140): ACO2, ALDH1L2, ALDOA, ANKRD2, APCS, APOA1, APOA2, APOA4, APOE, APOL1, ARF6, ARHGAP1, ASPN, ATP2A1, ATP2A2, ATP5PD, C5, C7, C9, CA3, CAPN1, CASQ1, CFL2, CKM, CKMT2, COL14A1, COL28A1, CPB2, CRLF1, CYCS, DDX42, DES, DHX9, DLST, DMD, DPYSL3, DUSP3, DYNC1H1, ENO3, ESYT1, F10, F13B, F5, FABP3, FGA, FGB, FGG, FHL1, FKBP10, FLNB, FLNC, FLOT2, GATD3, HADHA, HADHB, HDLBP, HOXD1, HRG, IGFALS, INHBA, ITIH2, KCTD12, KRT19, LAMA4, LAMB1, LDB3, LMNB1, LMNB2, LTF, MB, MDH2, MVP, MYBPC1, MYBPC2, MYH1, MYH2, MYH3, MYH4, MYH7, MYL1, MYL11, MYL2, MYL3, MYL6B, MYOC, MYOM1, MYOM2, MYOM3, MYOZ1, NDRG2, NEB, NEFM, PDHA1, PHPT1, PLG, PLIN4, PON1, PRG4, PRPH, PSMB6, PTPN23, PYGM, RRBP1, SAA4, SCUBE1, SDHA, SEC31A, SERPINA10, SERPINA4, SERPINF2, SERPINH1, SLC25A4, SLC44A2, SLIT3, SOD2, SPP2, SPTAN1, SPTBN1, SYNCRIP, TCEAL3, TIMP3, TKFC, TLN1, TNFAIP6, TNNC1, TNNC2, TNNI1, TNNT1, TNNT3, TPM1, TPM2, TPM4, TPSAB1, TRIM72, TTN, TUBA4A, TXN, UQCRC1, VTN, XIRP1

Column: elife-64940-supp3.xlsx-Sheet22-gene
Genes (8): APOC2, DUT, KRT6C, LRRC17, NDUFS4, SLC25A5, SRL, TXNRD1

Column: elife-64940-supp3.xlsx-Sheet23-gene
Genes (20): ALDH9A1, APMAP, C1QB, CANX, CELSR2, COL9A1, F5, GLUD1, H1-0, IDH2, KRT5, MYL2, MYOM1, NPM1, PSMA7, S100A6, SKP1, TNNT1, UBE2V2, VIT

Column: elife-64940-supp3.xlsx-Sheet25-gene
Genes (214): AARS1, ABHD14B, ACP1, ACTR2, ADD1, AHCY, AHNAK2, AIFM1, AK2, ALDH2, AQP1, ARID1A, ARL3, ARL6IP5, ARPC5, ATIC, ATP2A2, ATP2B4, ATP5PB, ATP5PO, ATP6V1A, ATP6V1B2, ATP6V1E1, BASP1, C1QBP, CALD1, CAPN2, CAST, CAVIN2, CBX1, CBX3, CCDC6, CCT5, CCT6A, CCT7, CD47, CD59, CDC37, CNPY2, CORO1B, CRABP2, CRK, CRKL, CRYZ, CSTB, CYB5A, CYB5R1, CZIB, DBI, DBN1, DBNL, DDAH2, DDX1, DECR1, DNM2, DPP4, DPYD, DUT, DYNC1I2, DYNLRB1, EEF1B2, EIF2S2, EIF2S3, EIF3B, EPB41L2, EPHX1, ERP29, ETFA, FH, FKBP10, G6PD, GALM, GLRX, GMFB, GMFG, GOT1, GPNMB, GPX1, GSR, GSTM2, GSTM3, HADH, HARS1, HLA-A, HMOX1, HNRNPF, HSPE1, ILF2, ILF3, IMMT, KPNB1, LAMP1, LASP1, LCN2, LMCD1, LRRC17, LSM2, MAP4, MAPRE1, MARCKS, MECP2, MPST, MTAP, MTHFD1, MYH3, MYL9, NACA, NAGK, NANS, NAPA, NDUFS1, NDUFS4, NEXN, NIBAN1, NONO, NPEPPS, NUDC, OLA1, OXCT1, PARP1, PARVA, PDAP1, PDIA5, PGLS, PGM5, PGRMC1, PITPNB, PLIN3, PNPO, PODN, PPP1CB, PPP1R7, PRTN3, PSMA1, PSMB1, PSMB5, PSMC1, PSMC3, PSMD1, PSMD2, PSME1, PSME2, PTBP1, PUF60, PURA, RAB5C, RAD23B, RBBP4, RBMX, RNASE2, RPL11, RPL14, RPL17, RPL19, RPL22, RPL31, RPL5, RPS17, RPS2, RPS24, RPS25, RPS7, RTCB, RTN4, RUVBL1, RUVBL2, SBSPON, SEC13, SEC22B, SEC31A, SEMA3D, SEPTIN11, SEPTIN8, SERBP1, SET, SF3A1, SFRP2, SFXN3, SH3BGRL, SLC25A5, SNRPD1, SNRPD2, SNX2, SNX3, SNX5, SRSF7, SSR1, STIP1, STOM, SUB1, TBCA, TCP1, TES, TINAGL1, TMOD1, TMOD3, TNMD, TNNI1, TPD52L2, TPR, TXNDC17, TXNL1, TXNRD1, TYMP, U2AF2, UCHL1, UQCRB, UQCRC1, UQCRC2, UQCRFS1, USP14, VARS1, XPO1, YBX1

Column: elife-64940-supp3.xlsx-Sheet26-gene
Genes (335): ACADVL, ACO1, ACO2, ACTA2, ACTN1, ACTN2, ACTN3, ACTN4, ADH5, AHNAK, AKAP12, AKR1B1, ALDH1A1, ALDOA, ALDOC, ANGPTL4, ANKRD2, ANP32A, ANXA2, AOC2, AOC3, AP1B1, APOBEC2, APOL1, APOM, ARHGAP1, ARHGDIB, ARPC1B, ASPN, ATP5F1A, ATP5F1B, ATP5F1D, ATP5PD, BLVRB, C1QA, C4A, CA1, CA2, CA3, CALM3, CALR, CANX, CAP1, CAPG, CAPN1, CAPZA1, CAPZA2, CAPZB, CASQ1, CAT, CAVIN1, CAVIN3, CCT2, CCT8, CD163, CD44, CFHR2, CFL1, CFL2, CHRDL2, CKAP4, CKM, CKMT2, CLIC1, CLSTN1, CLTC, CNDP2, CNN1, COL11A1, COL11A2, COL12A1, COL14A1, COL4A1, COL4A2, COPB2, CPB2, CPN1, CPN2, CRP, CTSG, CTSZ, CYB5R3, DCTN2, DES, DPYSL2, DPYSL3, DYNC1H1, EEF1A2, EEF1D, EEF2, EHD2, EIF2S1, EIF4G1, EIF5A, ENO3, EPYC, ESD, F13B, F5, F9, FABP3, FABP4, FABP5, FAM184B, FBLN1, FCN2, FCN3, FHL1, FKBP1A, FLNA, FLNB, FLNC, FSCN1, GDI2, GLUD1, GPD1, GPLD1, GYG1, H1-2, H2AC20, H2BC13, HADHA, HADHB, HBA1, HBB, HBG1, HDGF, HEBP2, HGFAC, HINT1, HNRNPA1, HNRNPA2B1, HNRNPA3, HNRNPC, HNRNPH1, HNRNPK, HNRNPL, HNRNPM, HNRNPR, HNRNPU, HOXD1, HSD17B10, HSP90AA1, HSP90AB1, HSPA1B, HSPA2, HSPA4, HSPA8, HSPA9, HSPB1, HSPD1, HTRA3, IDH1, IDH2, IGFALS, IL17B, IL1RAP, INHBA, IQGAP1, KCTD12, KLHL41, KRT19, KRT5, LAMA4, LAMB1, LAMB2, LAMC1, LCP1, LDB3, LDHB, LGALS1, LGALS3BP, LMNA, LMNB1, LMNB2, LRRC59, LTF, LYZ, MAMDC2, MB, MBL2, MDH1, MDH2, MGP, MPO, MRC2, MVP, MYBPC1, MYBPC2, MYDGF, MYH1, MYH10, MYH11, MYH2, MYH4, MYH7, MYH9, MYL1, MYL11, MYL12A, MYL2, MYL3, MYL6, MYL6B, MYOC, MYOF, MYOM1, MYOM2, MYOM3, NAP1L1, NID1, NME2, NUCLEOLIN, OLFML1, OLFML3, PARK7, PCBP1, PCMT1, PDCD6IP, PDHA1, PDIA4, PEA15, PEBP1, PFKM, PFN1, PGAM2, PGD, PGM2, PHB1, PHPT1, PIGR, PLEC, PLS3, POSTN, PRDX5, PRG4, PRKCSH, PROS1, PRPH, PSMA7, RAB7A, RAP1B, RPL12, RPL13A, RPL27, RPL27A, RPL4, RPL6, RPLP1, RPLP2, RPN1, RPS15A, RPS19, RPS20, RPS3, RPS4X, RPS8, RPS9, RPSA, RRBP1, S100A10, S100A8, S100A9, SAA1, SAA4, SDHB, SEC23A, SELENBP1, SELENOP, SEPTIN7, SERPINA10, SERPINA4, SERPINA5, SERPINA7, SERPINB1, SERPINE1, SERPINE2, SERPINH1, SFPQ, SH3BGRL3, SLC1A5, SLC4A1, SLIT3, SND1, SOD1, SOD2, SPON1, SPTAN1, SPTBN1, SRL, SRSF1, SSC5D, ST13, SYNCRIP, SYNM, TAGLN, THBS1, TIMP1, TIMP3, TKT, TLN1, TMOD4, TNC, TNFAIP6, TNFRSF11B, TNNC2, TNNT1, TNNT3, TNXB, TOR1B, TPM1, TPM2, TPM3, TPM4, TPPP3, TPSAB1, TPT1, TRIM72, TUBA1B, TUBB, TUBB4B, TUFM, TXN, TXNDC5, UBA1, UBE2N, VCL, VCP, VDAC1, VIM, VIT, WDR1, XRCC6, XYLT1, YWHAG

Column: elife-64940-supp3.xlsx-Sheet27-gene
Genes (5): ANXA6, HBD, MSN, PKM, RNH1

Column: elife-64940-supp3.xlsx-Sheet28-gene
Genes (203): ACO2, ACTN1, ACTN2, ADSS1, AFM, AGL, AK3, AKR1A1, ALDH2, ALDOA, ALDOC, AP3B1, APOC4, ARHGAP1, ARPC2, ASPN, ATP5F1D, BASP1, CA2, CA3, CANX, CAP1, CAPN3, CAPZA1, CAPZA2, CAPZB, CAST, CBR1, CCT6A, CCT8, CD163, CD5L, CKM, CKMT2, CLTC, COL14A1, COL4A2, CSTB, CTSB, CTSG, CTSZ, CYB5R3, DCTN2, DES, DMD, DNASE1L3, DPYSL2, DPYSL3, EHD2, EIF2S1, EIF5A, ENO3, EPYC, ESD, FABP3, FABP4, FABP5, FBLN1, FH, FHL1, FLNB, FLNC, FSCN1, FSTL1, GLO1, GLUD1, GPD1, H1-0, H1-5, HABP2, HADHB, HNRNPA1, HNRNPA2B1, HNRNPK, HNRNPM, HSPA9, HSPB1, HTRA3, IDH2, IGFALS, ILF3, INHBA, KLHL41, LAMA4, LAMA5, LAMB1, LAMB2, LDB3, LDHB, LGALS1, LGALS3BP, LMNB2, LNPEP, MB, MDH2, MMP1, MPO, MYBPC1, MYBPC2, MYH1, MYH10, MYH11, MYH2, MYH4, MYH7, MYL1, MYL11, MYL12A, MYL2, MYL3, MYL6, MYL6B, MYOC, MYOF, MYOM1, MYOZ1, NEFH, NID1, NME2, OBSCN, OLFML1, PARK7, PCBP1, PDIA4, PDLIM5, POFUT2, PON1, PON3, PPBP, PREP, PRG4, PROS1, PRPH, PTN, RAN, RPL10, RPL12, RPL15, RPL3, RPL31, RPL4, RPLP2, RPN2, RPS11, RPS16, RPS18, RPS20, RPS3, RPS4X, RPS8, RPS9, RRBP1, S100A10, SELENBP1, SERPINA4, SERPINA6, SERPINA7, SERPINB1, SERPIND1, SERPINE1, SERPINE2, SERPINH1, SET, SFPQ, SH3BGRL3, SHMT2, SLC1A5, SLC25A4, SND1, SOD1, SOD2, SPON1, SPTAN1, SRL, SRSF7, ST13, STIP1, SYNCRIP, TAGLN, TAGLN2, TIMP3, TLN1, TNC, TNFAIP6, TNNC1, TNNC2, TNNI1, TNNI2, TNNT1, TNNT3, TOR1B, TPM1, TPM2, TPM4, TPSAB1, TPT1, TXN, TXNDC5, UBA1, UBE2N, UQCRC1, VCL, VDAC1

Column: elife-64940-supp3.xlsx-Sheet29-gene
Genes (93): AARS1, ACAA2, AHCY, AIFM1, ARHGDIB, ARL3, ASAH1, ATP2B4, ATP5PD, ATP6V1A, CD47, CD81, CIRBP, CORO1C, DBI, DPYD, EIF3B, ENPP1, EPB41L2, EPX, FERMT2, FKBP1A, G6PD, GBE1, GLRX, GPX1, GSTM2, H1-10, HLA-A, HNRNPA3, HNRNPD, HNRNPH1, HNRNPU, ITGB1, KPNB1, LAMP1, MARCKS, MDK, MIF, MYO1C, NACA, NSFL1C, NUTF2, OLFML3, PARVA, PDAP1, PFKL, PGLS, PGM2, PHB1, PHB2, PLCD1, PLIN3, PPP1CB, PPP2CB, PRTN3, PSMA6, PSMD1, PSMD5, PSME1, RNASE2, RPL10A, RPL13A, RPL30, RPL35, RPL9, RPS17, RPS2, RPS24, RPS25, RPS5, RPS7, RRAS, S100A8, SEPTIN7, SERPINB6, SFRP2, SH3BGRL, SNX2, SNX3, SRPX, TCP1, THY1, TPD52L2, TPP1, TPPP3, TSN, TUBB, TWF2, TXNL1, VPS35, WIF1, YBX1

Column: elife-64940-supp3.xlsx-Sheet30-gene
Genes (98): A2M, ACTA2, ACTG1, ACTN4, AGT, AHNAK, AK1, ANXA1, ANXA2, ANXA4, ANXA5, ANXA6, ATP5F1A, ATP5F1B, ATRN, BGN, BLVRB, C1R, C1S, CA1, CALM3, CALR, CAPG, CAT, CAVIN1, CFHR2, CFL1, CHI3L2, CLIC1, COL12A1, COL1A1, COL6A1, COL6A2, COL6A3, CRTAC1, CRYAB, CTSD, ECM1, EEF1A1, EEF2, ENO1, FBN1, FLNA, GAPDH, GDI2, GPI, GSTP1, H1-2, H2AC20, H2BC13, HBA1, HBB, HBD, HSP90AA1, HSP90AB1, HSP90B1, HSPA1B, HSPA8, HSPG2, IQGAP1, LAMC1, LMNA, LOX, MAMDC2, MSN, MYH9, NID2, P4HB, PDIA6, PEBP1, PFN1, PGK1, PKM, PLEC, PLS3, PPIA, PRDX1, PRDX2, PRDX6, RBP4, RNH1, RPS27A, S100A4, S100A9, SERPING1, THBS1, THBS4, TKT, TNXB, TPI1, TPM3, TUBA1B, TUBB4B, VCP, VIM, YWHAE, YWHAQ, YWHAZ

Column: elife-64940-supp3.xlsx-Sheet31-gene
Genes (19): A2M, AHNAK, ANXA2, ANXA6, C1R, COL6A2, GSTP1, HBD, HSP90AB1, HSPA1B, IQGAP1, MSN, MYH9, PKM, PPIA, SERPINB1, TKT, TUBA1B, YWHAE

Column: elife-64940-supp3.xlsx-Sheet32-gene
Genes (307): AARS1, ABHD14B, ACAA2, ACP1, ACTR1A, ACTR2, ADAMTSL2, ADD1, ADD3, AHCY, AIFM1, AK2, AKR1B1, AKR1C1, ANGPTL5, ANP32A, AOC3, AQP1, ARCN1, ARHGDIB, ARID1A, ARL3, ARL6IP5, ARPC1B, ARPC5, ASAH1, ASS1, ATIC, ATP2B4, ATP5PB, ATP5PD, ATP5PO, ATP6V1A, ATP6V1B2, ATP6V1E1, BASP1, C1QBP, CALD1, CAPN1, CAPN2, CAPZA1, CAPZA2, CAST, CAV1, CAVIN2, CAVIN3, CBX1, CBX3, CCDC6, CCT5, CCT7, CD44, CD47, CD81, CDC37, CDC42, CDH13, CFL2, CHD9, CNPY2, COL4A1, CORO1B, CORO1C, COTL1, CPXM2, CRABP2, CRK, CRKL, CTSZ, CYB5A, CZIB, DBI, DBN1, DCTN1, DDAH2, DECR1, DHX9, DNM2, DPP4, DPYD, DUT, DYNC1I2, DYNLRB1, EEF1D, EFHD2, EIF2S2, EIF2S3, EIF3B, EIF4A1, EIF4H, ENPP1, EPB41L2, EPHX1, EPX, ERP29, ETFA, EZR, FABP4, FBLN2, FERMT2, FH, FKBP10, FKBP1A, FKBP3, G6PD, GALM, GBE1, GFPT1, GLRX, GMFG, GOT2, GPNMB, GPX1, GSR, GSTM2, GSTM3, GYG1, H1-10, H2AZ2, HADH, HDLBP, HLA-A, HMGB1, HMOX1, HNRNPA3, HNRNPD, HNRNPH1, HNRNPH3, HNRNPK, HNRNPR, HNRNPU, HSPE1, IGF2, ILF2, IMMT, ITGB1, KCTD12, KPNB1, KTN1, LAMP1, LASP1, LMCD1, LRRC17, LRRC59, LSM2, MACROH2A1, MAPRE1, MARCKS, MDK, MIF, MTAP, MTHFD1, MYL9, MYO1C, NACA, NAGK, NANS, NAPA, NARS1, NDUFS1, NDUFS4, NEXN, NIBAN1, NNMT, NONO, NSFL1C, NUDC, NUTF2, OLA1, OLFML3, OXCT1, PARP1, PARVA, PDAP1, PDHB, PDIA5, PDLIM3, PFKL, PGD, PGLS, PGM2, PGM5, PGRMC1, PHB1, PHB2, PITPNB, PKP1, PLCD1, PLIN3, PNP, PODN, PPP1CB, PPP1R7, PPP2CB, PRKAR1A, PRTN3, PSMA1, PSMA5, PSMA6, PSMB5, PSMC1, PSMC3, PSMD1, PSMD2, PSMD5, PSME1, PSME2, PTBP1, PUF60, PURA, RAB7A, RBBP4, RBMX, RNASE2, RPL10A, RPL13A, RPL14, RPL15, RPL19, RPL22, RPL23, RPL27, RPL30, RPL6, RPL9, RPLP0, RPLP1, RPS13, RPS17, RPS2, RPS20, RPS24, RPS25, RPS27L, RPS5, RPS7, RPSA, RRAS, RTCB, RTN4, RUVBL1, RUVBL2, S100A8, SBSPON, SEC22B, SEC23A, SEC31A, SEMA3D, SEPTIN11, SEPTIN7, SEPTIN8, SERBP1, SERPINB6, SET, SF3A1, SFPQ, SFRP2, SFXN3, SH3BGRL, SNRPD1, SNRPD2, SNX2, SNX3, SPP2, SPTB, SRM, SRPX, SRSF1, SRSF2, SSB, SSR1, STIP1, STOM, STXBP3, TBCA, TCP1, TINAGL1, TMED10, TMED9, TMOD1, TNMD, TPD52L2, TPM4, TPP1, TPPP3, TPT1, TSN, TUBB, TWF2, TXN, TXNDC17, TXNL1, TXNRD1, TYMP, U2AF2, UBE2N, UQCRB, UQCRC2, UQCRFS1, USP14, VARS1, VAT1, VPS35, WIF1, XPO1, YBX1, YWHAH

Column: elife-64940-supp3.xlsx-Sheet33-gene
Genes (324): ACADVL, ACO2, ACTA1, ACTA2, ACTG1, ACTN1, ACTN2, ACTN3, ACTN4, ADH1B, ADH5, AFM, AGT, AK1, AK3, AKAP12, AKR1A1, ALDH2, ALDOA, ALDOC, ANGPTL7, ANXA11, ANXA4, APOA2, APOL1, APOM, ARHGAP1, ARPC2, ASPN, ATP2A2, ATP5F1A, ATP5F1B, ATP5F1D, BLVRB, BTD, C1RL, C4A, C5, C7, C8A, C8B, CA1, CA2, CA3, CALM3, CALR, CANX, CAP1, CAPG, CAPN3, CAPZB, CASQ1, CAT, CAVIN1, CBR1, CCDC80, CCT6A, CCT8, CD163, CD5L, CDK17, CFHR1, CFI, CFL1, CHI3L2, CKAP4, CKM, CKMT2, CLIC1, CLSTN1, CLTC, CNDP2, COL12A1, COL14A1, COL1A1, COL4A2, COL6A1, COL6A3, CPB2, CPN1, CRYAB, CSTB, CTSB, CTSD, CTSG, CYB5R3, DCTN2, DES, DMD, DPYSL2, DPYSL3, DSTN, DYNC1H1, EEF1A1, EEF2, EHD2, EIF2S1, EIF4G1, EIF5A, ENO3, EPYC, ERP44, ESD, F13B, FABP3, FABP5, FBLN1, FBN1, FBXO2, FCN3, FHL1, FLNA, FLNB, FLNC, FSCN1, FSTL1, GAPDH, GDI2, GLO1, GLUD1, GNAI2, GNB1, GPD1, GPI, GPLD1, H1-0, H1-2, H1-5, H2AC20, H2BC13, H3-3A, H4C1, HABP2, HADHA, HADHB, HBA1, HBB, HBG1, HDGF, HLA-A, HNRNPA1, HNRNPA2B1, HNRNPM, HOXD1, HSP90AA1, HSPA8, HSPA9, HSPB1, HSPD1, HTRA1, HTRA3, HYOU1, IDH1, IDH2, IGFALS, IL17B, IL1RAP, INHBA, KLHL41, KLKB1, KNG1, LAMA4, LAMB1, LAMB2, LAMC1, LCP1, LDB3, LDHB, LGALS1, LGALS3BP, LMNA, LMNB1, LMNB2, LNPEP, LOXL3, LTF, MAMDC2, MATN2, MB, MDH1, MDH2, MELTF, MGP, MPO, MVP, MYBPC1, MYBPC2, MYH1, MYH10, MYH11, MYH2, MYH4, MYH7, MYL1, MYL11, MYL12A, MYL2, MYL3, MYL6, MYL6B, MYOF, MYOM1, MYOM2, MYOM3, MYOZ1, NEFH, NID1, NID2, NME2, NPM1, NUCLEOLIN, PARK7, PCBP1, PDIA4, PDIA6, PDLIM5, PEBP1, PFN1, PGLYRP2, PLEC, PLS3, PON1, POSTN, PRDX1, PRDX2, PRDX6, PRG4, PROS1, PRPH, PSMA7, PTN, RAN, RAP1B, RBP4, RCN1, RNASE3, RNH1, RPL10, RPL12, RPL3, RPL31, RPL4, RPLP2, RPN2, RPS12, RPS16, RPS18, RPS27A, RPS3, RPS4X, RPS8, RPS9, RRBP1, S100A10, S100A6, S100A9, SAA4, SELENBP1, SERPINA10, SERPINA4, SERPINA5, SERPINA6, SERPINA7, SERPINC1, SERPIND1, SERPINE1, SERPINE2, SERPINF2, SERPINH1, SH3BGRL3, SHBG, SLC25A4, SLIT3, SND1, SOD1, SOD2, SPON1, SPTAN1, SPTBN1, SRL, SRSF7, SSC5D, ST13, SYNCRIP, TAGLN, TAGLN2, THBS1, THBS4, TIMP1, TIMP3, TLN1, TNC, TNFAIP6, TNNC1, TNNC2, TNNI1, TNNI2, TNNT1, TNNT3, TNXB, TPI1, TPM1, TPM2, TPM3, TPSAB1, TRIM72, TTR, TUBB2A, TUBB4B, TXNDC5, UBA1, UBXN10, UGP2, UQCRC1, VCL, VCP, VDAC1, VEGFA, VIM, WDR1, XIRP1, XYLT1, YWHAG, YWHAZ

Column: elife-64940-supp3.xlsx-Sheet34-gene
Genes (146): ACO2, ACTN1, ACTN4, AHNAK, ANXA6, AP2A2, AP3B1, APOC4, ATP2A1, ATP5F1A, ATP5F1B, ATRN, BLVRB, CA1, CA3, CALR, CAPZB, CAST, CAT, CAVIN1, CBR1, CD163, CD5L, CFL1, CHI3L2, CLIC1, CLIC2, CLTC, CNPY2, COL12A1, COL14A1, COL6A1, COL6A2, COL9A1, CRISPLD1, DCTN1, DNASE1L3, DPYSL2, DPYSL3, EPYC, F12, FABP4, FHL1, FLNA, FLNB, FSCN1, GLUD1, GPD1, GPI, GSTP1, H1-2, H1-5, H2AC20, H2BC13, HABP2, HBA1, HBB, HBD, HNRNPA2B1, HNRNPK, HSP90AA1, HSP90AB1, HSPA1B, HSPA8, HSPA9, HSPB1, ILF3, IQGAP1, KRT5, KRT8, LAMA4, LAMA5, LAMB2, LAMC1, LGALS1, LMNA, LOX, MAMDC2, MAP4, MB, MDH2, MMP1, MSMP, MYH1, MYH10, MYH11, MYL12A, MYL6, MYL6B, MYOC, MYOM1, NEO1, NME2, OLFML1, PDIA4, PFN1, PLEC, PLS3, POFUT2, PON3, PRDX2, PRDX3, PREP, PTN, RNH1, RPL12, RPL15, RPLP2, RPS11, RPS20, RPS4X, RPS8, RPS9, S100A9, SERPINH1, SFPQ, SHMT2, SKP1, SLC1A5, SOD2, SPON1, STIP1, TAGLN2, THBS1, TKT, TLN1, TMED4, TNC, TNNT1, TNNT3, TNXB, TOR1B, TPM1, TPM3, TPM4, TPT1, TUBA1B, TUBB4B, UBA1, UBE2V2, VCL, VCP, VIM, VTN, XRCC5, YWHAQ

Column: elife-64940-supp3.xlsx-Sheet35-gene
Genes (67): AARS1, AHCY, APEX1, ARHGDIB, BCAT1, CASQ1, CD55, CD81, CIRBP, CMPK1, CNDP2, CORO1C, DBNL, ENPP1, EPB41L2, FABP5, GBE1, GLRX, GPX1, H1-10, HDGF, HNRNPA3, HNRNPD, MDK, MIF, MYO1C, NSFL1C, OLFML3, PAFAH1B1, PFKL, PGM2, PLCD1, PPT1, PRPH, PRTN3, PSMD1, RAN, RPL3, RPL35, RPL4, RPL9, RPN2, RPS17, RPS3, RPS5, RPS7, S100A8, SEPTIN7, SERPINB1, SERPINB6, SFRP2, SH3BGRL, SH3BGRL3, SND1, SNX2, SRPX, ST13, SYNCRIP, THY1, TPD52L2, TPP1, TPPP3, TPSAB1, TUBB, TWF2, VPS35, WIF1

Column: elife-64940-supp3.xlsx-Sheet36-gene
Genes (30): ACTN4, AKAP12, AKR1B1, APOM, CHD9, CSRP1, F13B, H1-0, HNRNPR, HPR, IDH1, IDH2, KRT5, LAG3, LAP3, LGALS3BP, MDH1, MVP, NT5E, PLEC, PLS3, PON1, RAB7A, RPL7, RPLP2, RPS12, SAA1, SPON1, TNNC2, UBE2V2

Column: elife-64940-supp3.xlsx-Sheet37-gene
Genes (9): AKR7A2, ATP6AP1, CD81, IFITM3, ITGB1, PGM2, RPL8, SERPINB6, SOD2

Column: elife-64940-supp3.xlsx-Sheet38-gene
Genes (17): AHNAK, ANXA2, CAPG, HBB, HBD, HSP90AB1, MSN, MYH9, PKM, PLEC, PLS3, PRDX1, PYGL, RNH1, TUBA1B, VCP, YWHAE

Column: elife-64940-supp3.xlsx-Sheet39-gene
Genes (230): ACADVL, ACO1, ACO2, ACTA2, ACTN1, ACTN2, ACTN3, ADH5, AKR1B1, ALDH1A1, ANGPTL4, ANKRD2, ANP32A, ANXA6, AOC3, AP1B1, APOB, APOBEC2, ARHGAP1, ARHGDIB, ARPC1B, ASPN, ATP5F1A, ATP5F1B, ATP5F1D, ATP5PD, BLVRB, C1QA, CA1, CA2, CA3, CALR, CANX, CAP1, CAPN1, CAPZA1, CAPZA2, CAPZB, CAT, CAVIN1, CAVIN3, CCT2, CCT4, CCT8, CD163, CFL1, CFL2, CKAP4, CKM, CKMT2, CLIC1, CLTC, CNDP2, CNN1, COL12A1, COL14A1, COL4A1, COPB2, CPN1, CTSG, CTSZ, CYB5R3, DCTN2, DPYSL2, DPYSL3, DYNC1H1, EEF1A2, EEF2, EHD2, EIF2S1, EIF4G1, EIF5A, ENO3, EPYC, ESD, F5, F9, FABP3, FABP4, FABP5, FAM180A, FAM184B, FBLN1, FHL1, FLNA, FLNC, GLUD1, GPD1, HADHB, HBA1, HDGF, HDLBP, HEBP2, HINT1, HNRNPA1, HNRNPA2B1, HNRNPA3, HNRNPC, HNRNPK, HNRNPL, HNRNPM, HNRNPU, HSD17B10, HSP90AA1, HSPA1B, HSPA2, HSPA8, HSPA9, HSPB1, HTRA3, IDH1, IDH2, IL17B, INHBA, IQGAP1, KLHL41, KRT5, LAMA4, LAMB2, LAMC1, LCP1, LDB3, LGALS3BP, LMNA, LMNB2, LRRC59, MAMDC2, MASP1, MB, MBL2, MDH1, MDH2, MPO, MVP, MYBPC1, MYBPC2, MYDGF, MYH1, MYH10, MYH11, MYH2, MYH4, MYH7, MYL1, MYL11, MYL12A, MYL2, MYL3, MYL6, MYL6B, MYOC, MYOF, MYOM1, NAP1L1, NEO1, NME2, NUCLEOLIN, OLFML1, PAICS, PCBP1, PDHA1, PDIA4, PEA15, PFKM, PFN1, PGD, PHB1, PIGR, POSTN, PRDX5, PRG4, PRKCSH, RAB7A, RAP1B, RPL13A, RPL27, RPL7, RPLP2, RPN1, RPS14, RPS15A, RPS19, RPS20, RPS4X, RPSA, RRBP1, S100A9, SAA4, SEC23A, SELENBP1, SEPTIN7, SERPINB1, SERPINH1, SFPQ, SLC1A5, SOD1, SOD2, SPON1, SPTAN1, SPTBN1, SRL, SRPX, SRSF1, SSC5D, ST13, SYNCRIP, THUMPD1, TLN1, TMOD4, TNC, TNFAIP6, TNNT1, TNNT3, TNXB, TOR1B, TPM1, TPM2, TPM3, TPM4, TPSAB1, TPT1, TRIM72, TUBB, TUBB4B, UBA1, UBE2N, VCL, VIM, VIT, XRCC6

Column: elife-64940-supp3.xlsx-Sheet40-gene
Genes (72): AARS1, ACTR2, AHCY, AIFM1, ARL3, ATP2B4, ATP6V1A, BASP1, CD47, CD59, CIRBP, CRYZ, CSTB, DBI, DBNL, DDAH2, DPYD, EEF1B2, EIF3B, EPB41L2, G6PD, GLRX, GMFB, GOT1, GPX1, GSTM2, GSTM3, HARS1, HLA-A, ILF3, KPNB1, LAMP1, MARCKS, MECP2, NACA, NPEPPS, PARVA, PDAP1, PGLS, PLIN3, PNPO, PPP1CB, PRTN3, PSMB1, PSMD1, PSME1, PSME2, RAB5C, RNASE2, RPL11, RPL17, RPL31, RPL5, RPS17, RPS2, RPS24, RPS25, RPS7, SET, SFRP2, SH3BGRL, SNX2, SNX3, SRSF7, SUB1, TCP1, TES, THY1, TINAGL1, TPD52L2, TXNL1, YBX1

Column: elife-64940-supp3.xlsx-Sheet41-gene
Genes (253): A1BG, ACTA2, ACTG1, ACTN1, ACTN2, ACTN3, ACTN4, AFM, AGT, AHSG, AKR1A1, AKR1B1, ALDH1A1, ALDOA, ANGPTL4, ANXA1, ANXA2, ANXA4, ANXA6, APOA2, APOL1, APOM, ARHGAP1, ARHGDIB, ASPN, ATP1A1, ATP5F1A, ATP5F1B, ATP5PD, ATP6AP2, BGN, BLVRB, BTD, C6, C7, C8A, C8B, CA1, CA3, CALR, CAP1, CAPN2, CAPZA1, CAPZA2, CAPZB, CAT, CAVIN1, CBR1, CCT3, CCT8, CD163, CD44, CDC42, CFI, CFL1, CHD9, CKM, CLEC3A, CLIC1, CLTC, COL12A1, COL14A1, COL1A1, COL4A2, COL6A1, COL6A2, COL6A3, CPN2, CRYAB, CSRP1, CTSB, DEFA3, DES, DMD, DPYSL2, DPYSL3, DSTN, EEF1A1, EEF2, EHD2, EPYC, ERAP1, F13B, F5, FABP3, FABP4, FABP5, FBLN1, FBLN2, FCN3, FHL1, FLNB, FLNC, FSCN1, FSTL1, GAPDH, GDF10, GDI1, GDI2, GNAS, GPD1, GPLD1, GSTP1, H1-2, H2AC20, H2BC13, H3-3A, H4C1, HAPLN3, HBA1, HBB, HBD, HLA-A, HNRNPA2B1, HNRNPR, HOXD1, HSP90AA1, HSP90AB1, HSPA1B, HSPA8, IDH1, IDH2, IGFALS, INHBA, IQGAP1, ITIH4, KNG1, LAMA2, LAMA4, LAMB1, LAMB2, LAMC1, LAP3, LDHB, LGALS1, LGALS3BP, LMNA, LMNB2, LOX, MAMDC2, MATN2, MB, MDH1, MPO, MRC2, MVP, MYBPC1, MYBPC2, MYH1, MYH10, MYH11, MYH2, MYH4, MYH7, MYH9, MYL1, MYL11, MYL12A, MYL6B, MYOC, MYOM1, MYOM3, NEFH, NID1, NME2, NUCLEOLIN, OGDH, PARK7, PCBP1, PDIA3, PDIA4, PDIA6, PEBP1, PGK1, PHB2, PKM, PLIN3, PLS3, POFUT2, PON1, PPIA, PRDX2, PRDX6, PRG4, PROS1, PRSS23, PSMA7, PTN, RAB7A, RACK1, RAN, RNH1, RPL3, RPL7, RPL8, RPN2, RPS26, RPS27A, RPS3, RPS6, RPS8, RRBP1, S100A10, S100A11, SELENOP, SERPINA4, SERPINA6, SERPINA7, SERPINB1, SERPINC1, SERPIND1, SERPINE1, SERPINE2, SERPINF2, SERPINH1, SHBG, SNX9, SOD1, SPTAN1, SSB, STIP1, TAGLN, TAGLN2, THBS4, TIMP3, TKT, TLN1, TNC, TNFAIP6, TNNC2, TNNT1, TNNT3, TNXB, TPI1, TPM1, TPM2, TPSAB1, TPT1, TRIM72, TTR, TUBA1B, TUBB, TUBB4B, TXN, UBA1, UBE2V2, UBXN10, VCL, VCP, VIM, YWHAB, YWHAE, YWHAG

Column: elife-64940-supp3.xlsx-Sheet42-gene
Genes (209): AARS1, ACAA2, ACO1, ACO2, ACTR2, ADH1B, ADH5, AHCY, AIFM1, ALDH9A1, ALDOC, AP1B1, APEX1, ARL3, ASAH1, ASS1, ATP2B4, ATP5F1D, ATP6AP1, ATP6V1A, BASP1, BSG, CANX, CASQ1, CCT2, CCT4, CD47, CD59, CETP, CIRBP, CKAP4, CMPK1, COL4A1, CORO1A, CORO1C, COTL1, CPNE3, CRYZ, CSTB, CTSG, CTSZ, CYB5R3, DARS1, DBI, DCTN2, DDAH2, DDOST, DPYD, EEF1D, EEF1G, EHD4, EIF3B, EIF4A1, EIF5A, ENPP1, EPB41L2, EPX, ESD, FERMT2, FKBP1A, G6PD, GALNT5, GFPT1, GLO1, GLRX, GLUD1, GMFB, GNB2, GPX1, GSTM2, GSTM3, H1-10, H1-5, H2AZ2, HADHB, HDGF, HEBP2, HLA-A, HLA-B, HMGB1, HNRNPA1, HNRNPA3, HNRNPC, HNRNPD, HNRNPH1, HNRNPK, HNRNPM, HNRNPU, HP1BP3, HSPA2, HSPA9, HSPB1, ITGB5, KIF5B, KPNB1, LAMP1, LOXL4, MARCKS, MDH2, MDK, MECP2, MIF, MYL3, MYL6, MYO1C, MYOF, NACA, NARS1, NNMT, NPC2, NPEPPS, NSFL1C, NUTF2, OLFML1, OLFML3, PA2G4, PABPC1, PARVA, PCMT1, PDAP1, PGD, PGLS, PHB1, PLCD1, PNPO, PPP1CB, PPP2CB, PRPH, PRTN3, PSMA5, PSMA6, PSMB1, PSMD1, PSMD5, PSME1, PSME2, PVR, RAB14, RAB1A, RAB2A, RAB5C, RAP1B, RHOA, RNASE2, RNPEP, RPL10A, RPL12, RPL15, RPL18, RPL30, RPL31, RPL35, RPL4, RPL5, RPL7A, RPL9, RPN1, RPS13, RPS16, RPS17, RPS19, RPS2, RPS24, RPS25, RPS3A, RPS5, RPS7, RPSA, RRAS, RSU1, S100A8, S100B, SEPTIN7, SET, SFPQ, SFRP1, SFRP2, SH3BGRL, SH3BGRL3, SLC1A4, SND1, SNX3, SOD2, SRI, SRPX, SRSF1, SRSF7, ST13, SUB1, SYNCRIP, TCP1, TES, TINAGL1, TMED10, TMEM198, TNNC1, TPD52L2, TPM4, TPP1, TPPP3, TUBB2A, TUFM, TXNDC5, TXNL1, VDAC1, VPS35, WIF1, YBX1, YWHAH

Column: elife-64940-supp3.xlsx-Sheet43-gene
Genes (18): A2M, AHNAK, APOC3, ATRN, C1S, CD5L, CFHR2, CHI3L2, CRTAC1, CTSD, FLNA, HPR, PFN1, PLEC, S100A9, SELENBP1, THBS1, TPM3

Column: elife-64940-supp3.xlsx-Sheet44-gene
Genes (48): AAMDC, ANKRD2, APOBEC2, ATP5F1D, BASP1, CAPN3, COX6B1, CUTA, CYCS, DPYD, ENO3, GATD3, HADHB, HSPB6, IDH2, ITGA6, LDB3, MDH2, MGP, MYH8, MYL6B, MYOM1, NDUFV2, NUCKS1, OGDH, PDHX, PFDN4, PHB1, PHPT1, PPFIA3, PSMA7, S100A6, SH3BGR, SLC25A4, SNTB1, SSBP1, TCAP, TCEAL3, TMOD4, TNNI1, TNNT1, TOR1B, TPSAB1, TRIM72, TUBA4A, UBE2J1, UFL1, ZNF282

Column: elife-64940-supp3.xlsx-Sheet46-gene
Genes (55): AAMDC, ACO2, AKAP9, ATP5F1D, BASP1, CAPN3, CD163, CKMT2, COL4A1, COX6B1, CUTA, CYCS, DCTN2, DPYD, ENO3, FAM180B, FHL1, GATD3, HADHB, HSPB6, ITGA6, LAG3, LMNB2, MDH2, MGP, MYH8, MYL11, MYL6B, MYOC, MYOM1, NDUFV2, NUCKS1, OGDH, PDHX, PFDN4, PPFIA3, RPLP2, S100A6, SH3BGR, SLC25A4, SNTB1, SSBP1, SYNCRIP, TCAP, TCEAL3, TNNI1, TNNT1, TPSAB1, TRIM72, TUBA4A, UBE2J1, UFL1, VDAC1, YWHAG, ZNF282

Column: elife-64940-supp3.xlsx-Sheet47-gene
Genes (44): ADSS1, AGL, ALDH1L2, ANKRD2, ARF6, ARHGAP1, BASP1, C9, CAPN1, CASQ1, CKMT2, COL28A1, CYCS, DDX42, DHX9, DLST, DUSP3, EIF2S1, ESYT1, FAM180A, FKBP10, FLOT2, GATD3, MB, MYH3, MYOM1, NDRG2, NEFM, PDGFD, PDHA1, PLIN4, PON1, PSMB6, PTPN23, RPL10, SDHA, SEC31A, TCEAL3, THUMPD1, TKFC, TNNI1, TNNT1, TRIM72, TUBA4A

Column: elife-64940-supp3.xlsx-Sheet48-gene
Genes (103): AAMDC, ACAA2, ACTN3, AP3B1, APCS, APOA1, APOA4, APOB, APOC4, APOE, ARCN1, ARHGDIB, ATP5PD, C4BPA, C5, C7, CA3, CALR, CAND1, CCT2, CCT6A, CD163, CD44, CELSR2, CHRDL2, CLTC, CNDP2, COL14A1, COL4A2, COPB2, CPPED1, CRABP2, CYFIP1, DCTN2, DDB1, ENO3, ESYT1, F13B, F5, FABP4, FBN3, FGA, FGB, FGG, GPD1, H3-3A, HADHB, HDGF, HNRNPR, HPR, IGFALS, ITGB1, ITIH2, ITIH4, KPNB1, KRT19, KRT9, LAMB1, LDB3, LMNB2, LRRC59, MAP4, MB, MBL2, MDH2, MMP1, MYBPC2, MYL12A, MYL2, NES, PEPD, PLG, PLIN3, PLTP, PON1, PRDX3, PVR, RPL15, RPS4X, SEMA3E, SEPTIN7, SERPIND1, SERPINF2, SFPQ, SHMT2, SLC44A2, SND1, SNX6, SPON1, SPP2, SPTAN1, SRSF2, SSR4, STIP1, SYNCRIP, TCP1, TINAGL1, TLN1, TPSAB1, TXN, TXNDC17, VPS35, VTN

Column: elife-64940-supp3.xlsx-Sheet49-gene
Genes (8): BIN1, CPAMD8, IMMT, MAP1B, POFUT2, PSMA5, PSME2, XRCC5

Column: elife-64940-supp3.xlsx-Sheet50-gene
Genes (81): ADSS1, AGL, ALDH1L2, ANKRD2, APMAP, APOE, APOL1, ARF6, ARHGAP1, ATP5PD, BASP1, C9, CAPN1, CASQ1, CELSR2, CFL2, CKM, CKMT2, COL28A1, CPB2, CYCS, DDX42, DES, DHX9, DLST, DUSP3, ENO3, ESYT1, F13B, FABP3, FABP4, FGA, FKBP10, FLNC, FLOT2, GATD3, HNRNPK, HSPB1, KCTD12, LDB3, LMNB2, MB, MDH2, MYBPC1, MYBPC2, MYH1, MYH3, MYH4, MYH7, MYL11, MYL3, MYOM1, NDRG2, NEFM, PDHA1, PHPT1, PLIN4, PON1, PSMB6, PTPN23, RPL10, SAA4, SDHA, SEC31A, SLC44A2, TCEAL3, TKFC, TLN1, TNNC2, TNNI1, TNNT1, TNNT3, TPM1, TPM2, TPM4, TPT1, TRIM72, TUBA4A, TXN, UBE2N, VTN
